Paper: PMC7672844
Source: Rummagene, which extracts columns of genes from supplementary tables. Genes are given as human symbols even where the study used another organism, and not in the table's order.

Column: 13020_2020_401_MOESM3_ESM.xls-DOCK_ENERGY-VALUE_Kal_mol
Caption: systems. As Fig. 4 showed that all the docking values were all below − 7**3**  Additional file 3. The specific values of docking energy between ligands and receptors
Genes (10): AKT1 APP EGFR ESR1 KDR MAPK14 MMP2 MMP3 MMP9 PTGS2

Column: 13020_2020_Article_401.nxml--Target_symbol
Caption: connected with response to oxidative stress, regulation of reactive oxygen species metabolic process. Cluster **4**  The top 10 hub genes ranked with different algorithmsradialityAKT1EGFRPTGS2ESR1MMP9MAPK14KDRAPPPIK3CAIGF1R
Genes (14): ABCC1 ADORA1 ADORA2A AKR1B1 APP BACE1 CA1 CA2 CA3 CA4 ESR1 MAPT MMP2 SYK

Column: 13020_2020_Article_401.nxml--Target_symbol_1
Genes (14): ABCG2 ALOX12 ALOX15 CD38 ESRRA FLT3 GLO1 GSK3B MAOA MMP9 NOX4 PARP1 PIM1 PTGS2

Column: 13020_2020_Article_401.nxml--Category
Genes (10): APP EGFR ESR1 KDR MAPK14 MCC MMP2 MMP3 MMP9 PTGS2

Column: 13020_2020_Article_401.nxml--Rank_method_in_CytoHubba; 13020_2020_Article_401.nxml--Unnamed_2
Genes (10): AKT1 EGFR ESR1 KDR MAPK14 MMP9 MPO PIK3CA PIK3R1 PTGS2

Column: 13020_2020_Article_401.nxml--Unnamed_3; 13020_2020_Article_401.nxml--Unnamed_4; 13020_2020_Article_401.nxml--Unnamed_5
Genes (10): AKT1 APP EGFR ESR1 IGF1R KDR MAPK14 MMP9 PIK3CA PTGS2

Column: 13020_2020_401_MOESM2_ESM.xls-63_TARGETS-EGFR
Caption: and their predicted targets were obtained sequentially under the condition of probability value > 0.**2**  Additional file 2. The hypoglycemic targets related to PM
Genes (61): ABCC1 ABCG2 ADA ADORA1 ADORA2A AKR1A1 AKR1B1 AKT1 ALOX12 ALOX15 AMY1A APP BACE1 CA1 CA2 CA3 CA4 CD38 CDK2 CFTR CRYZ CXCR1 CYP1A2 CYP2C19 CYP2C9 CYP3A4 DAPK1 DPP4 ESR1 ESRRA F2 FLT3 FTO GLO1 GSK3B HSPA5 IGF1R INSR KDR LCK MAOA MAPK14 MAPT MMP14 MMP2 MMP3 MMP9 MPO NOX4 PARP1 PIK3CA PIK3CB PIK3CG PIK3R1 PIM1 PLA2G1B PTGS1 PTGS2 SLC6A2 STAT1 SYK
